Paper: PMC7192463
Gene lists read by software from the paper's tables and supplementary files (Rummagene). Names were converted to human gene symbols, whatever the organism studied; row order is not kept.

Column: pone.0224059.s007.docx-0-Items
Caption: used to measure attitudes, perceived benefits, perceived risks, and perceived challenges are presented in S5–**S7**  Descriptive statistics of challenges items used in the poultry, cattle, pig and fish questionnaires.(DOCX)  Click here for additional data file
Genes (8): C3, C12orf57, C6, C2, C7, C5, C9, C4A
